Gene lists read by software from the paper's tables and supplementary files (Rummagene). Names were converted to human gene symbols, whatever the organism studied; row order is not kept.

Genes (7): PKD2L1 TRPC3 TRPC5 TRPC4 TRPM7 TRPV4 PKD2
Column: main.nxml--TRP_Channels
Caption: implications in specificity and functional activation of individual TRPC channels in multiple neuronal populations. **Table 1**  Classification of TRP channelsTRPVSubfamilyTRPV4TRPMSubfamilyTRPM7TRPCSubfamilyTRPC3TRPC4TRPC5TRPPSubfamilyTRPP2TRPP3

Paper: PMC10272313
